Paper: PMC11042358
Source: Rummagene, which extracts columns of genes from supplementary tables. Genes are given as human symbols even where the study used another organism, and not in the table's order.

Column: NIHPP2024.04.19.589802v1-supplement-1.pdf-5-Gene
Genes (5): GAPDH HMOX1 NLRP3 NQO1 PGK1
